Paper: PMC7065961 (part 1 of 2)
Gene lists read by software from the paper's tables and supplementary files (Rummagene). Names were converted to human gene symbols, whatever the organism studied; row order is not kept.

Column: NIHMS1548185-supplement-Sup_Tables.xlsx-SI_Table_4-Supplementary_Table_4_Differential_expression_analysis_human_iOSNs_versus_GBCs
Caption: single cells was performed (5,538–11,184 cells per case; Fig. 1; Extended Data Fig. 1; **Supplementary Table 2**)
Genes (2003): EFNA1 RUNDC3A LAMTOR5 ARID1B PPIG PCDH8 TTC9B MLXIP RNF5 RPS19 ATP6V1B2 ATF5 EBF2 OLIG1 SMIM35 MGRN1 SLC39A6 CA12 EHF RAB11B HES1 CDKN1A ZNF407 BBLN SESTD1 CAND1 MRFAP1L1 LCA5 RPL38 MED4 MICOS10 SERPINB6 BIK SSR1 ARL6IP5 RPL32 LDOC1 MAP4 TPD52L1 RPL41 RAD23A RTBDN SNRPD3 ARMCX3 RPL27 HACD2 CACNA1B CD24 RPS14 NUDT16L1 SDC3 SPRING1 FSCN1 SF1 B4GALNT3 LINGO1 FXYD6 NAGK MTDH BEST3 SLC7A5 KCNMB2 SCG3 SPMIP2 EIPR1 SLC17A6 CYC1 EBF1 YWHAH PJA1 PSENEN RIMS2 DUSP2 CDIPT CENPW SDHD BCAM NDUFV3 H4C3 ARL13B MYADM ARFGEF3 DENND4A MYO6 SANBR TRAPPC12 RAB2A LCN15 JUND SMC2 AHNAK CAMK2D BID KIF3A PFKFB2 CCDC167 UBE2J2 WEE1 CSTF3 RPL17 YPEL2 RPS6KA5 RO60 PSME2 TAF10 PCDH17 MCM7 PCDH10 VEZT SLC5A8 CACNB3 C2CD2L INSM1 RPL36A OXA1L CLDN4 SERTAD1 TUBA1A SYBU PTK7 ELAPOR2 UCHL1 ORAI2 ODF2L BTBD17 STYK1 EEF2 PPM1A BCL3 MAN1A2 SCN3B HSPD1 PCF11 RCOR2 FOSL2 WSB2 SUDS3 AGR2 PKIA UQCRC2 MSMB ARHGAP35 ITM2C CNTN4 LSM4 SSBP2 RABL2B PCLAF FBXO32 ZBTB20 MTSS1 N4BP2L1 ATP1B1 RPL22 SERPINE2 AKAP6 ZFP36 SNRPN ZC3H6 AP1M1 IRF2BPL LY6H UBE2L6 PTMA TTLL7 RB1 DDOST DOCK7 TLE5 SNX27 CSNK2A1 LY6E FAM131A TMEM178A HERC2 CERS6 SMC4 APRT CNTN2 ASCL2 GOLGA7B ANK2 DYNLT2 EIF4G3 PRMT2 PGRMC1 IGFBP7 BEX2 NOL4L ZMIZ1 KRT8 FOS RPL31 CENPN NUAK1 NXNL2 MDH2 RPS5 EVL HTATIP2 CHD1L PTP4A3 PCK1 B3GAT3 QPCT NAP1L5 LMO7 RFXANK SLC25A6 KLHDC8A HS3ST5 NTS ECI1 RAP1GAP FOXO3 CMAS VMP1 EIF3H FBXO9 RPL3 ANXA11 FADS1 RPLP1 EXOC1 TP53I3 SLC2A11 PDLIM4 RND3 FRMD3 ELOVL4 MEF2A AMD1 NIFK PLPPR3 ANKRD39 VAPA PSMA4 AGO3 SCD5 SCPEP1 LITAF DUSP1 SDC1 TNRC6B RPS3 ATP6V1G2 LGALS3BP JAKMIP1 MT1X RPS11 SPOCK1 TMEM132A JAK1 UPP1 ERV3-1 ASB8 PAPSS1 SMS VPS28 BRAF C1orf122 ACTB KRT5 N4BP2 BIVM SMDT1 NFIX SIAH2 ANKRD55 SNRPB SPEF1 MED21 ATOH7 PKIB HMGCR NARS1 TCEA1 EGR3 HAGHL SYP PPP1R2 GSTZ1 CNTRL RIOK1 ZFP36L2 RPS10 KCNK10 FGD4 MYLIP CEP350 PTP4A1 NRXN1 WFDC2 FAM174A MUC1 UBE2K PABPC4 CRACR2B SERINC3 SIVA1 ZNF385B F3 RHOQ GNAO1 PTP4A2 UBE3A CARTPT RETREG3 CKS2 DDHD1 IRF2BP2 JAKMIP2 THUMPD1 MT-ND2 CD81 EBPL CFDP1 CAMLG OAZ2 MYO5A AKR1C3 AHCY DCTN1 EEF1A2 ZFP64 CDK5R2 CAPS TMF1 RSRP1 S100A9 PAPPA PNISR TTL KCNIP4 CENPU BST2 RNF138 NHERF1 MAP1S PAPOLA MPLKIP ZNF785 NEUROD1 EIF3D RPL13A LRBA RPS16 FAM162A UQCC2 IFI27L2 SEC62 MTURN EIF2AK1 NHLRC3 BLOC1S1 ZG16B ARL4D RNF19A RBBP7 ST13 FKBP2 SCIN TM4SF1 SREK1IP1 ILF3 RPL24 RFX8 GALNT14 PLIN3 TRIB3 VPS35 HSD17B11 DPY30 EZR FSTL5 RAB5B POLR2F JUNB TMEM59L AEBP2 OAZ1 PEX39 NSG1 IGDCC3 SRPK2 ZNF217 SLF2 LPCAT1 PLPP2 CXCL8 COPA KLF7 NASP DRC9 MGST2 HDGF EMX2 IGFBP2 LINGO2 CXCR4 EXOSC1 PDE4DIP MPPED2 HAGH TMEM179B TRIM14 TRRAP HPCAL1 GPRC5C DNAL1 SERPINB5 TMEM238 RUNDC3B TPPP3 RPL8 OTUD7A HLA-DRB5 SOX2 RDX AGPAT2 KRT17 DDR1 MEIS2 FNDC5 ZMYM2 H1-10 UBA52 ACSL6 MACIR ERLEC1 MAP6 TMEM31 TMEM54 ANKH ARHGAP17 UHMK1 PINK1 TMSB15A ARPP21 LMNA ZNF91 NPRL3 L1CAM SDCCAG8 POLE4 LRATD1 CAMK2G MACROD1 SFN TCEAL3 ATP5F1B DMRT1 ADGRL3 R3HDM4 TSPAN6 SV2A AP2B1 ATP5MC3 ST18 B3GNT2 ZNG1A SMIM29 RAB40C HBA1 CCZ1 SSBP1 ZC2HC1A SYT5 C1orf56 TPD52L2 SOCS7 SPAG16 GLUL MYCL GALNT8 SMCHD1 CTDSPL SEC61G ADD3 CYBA SLC3A2 RPL28 GCLC PSMB1 PARVA RBM27 MAGEH1 RBMS1 C14orf119 FAAP20 NIT2 ATF2 UBL3 RIIAD1 TUFM AQP3 SLFN5 ARL6IP4 CSNK1E SLPI DUSP10 MIDN TRAPPC3 APC ECE1 JAG1 S100A14 KLHL35 NLK PISD NDUFB5 TCEAL9 CLCN4 MEST SDC4 RABAC1 PEG10 CKAP2 ALOX15 TMA16 RNF185 EPM2AIP1 DNAJB14 WASHC3 SSC4D CPE NICOL1 SCGB1C2 TBCD CEP78 CHST12 LIMCH1 CLK4 MACROH2A1 IFT20 RAP1B KMT2A SPTAN1 GCC2 CEBPD TFF3 GFPT1 MLLT3 RPL12 SNX14 DTNA ARHGEF4 AREG ARF4 H2AC25 MEGF9 CACNA1D HSPB1 PITPNC1 NHLH1 PNMA8A MARCHF3 DCTN2 STXBP1 TRIM2 SLC38A1 DUSP18 PYGO1 PDLIM1 IL6ST NPC2 TLCD3B NECAP1 HSPA1B SIX3 CCDC28B EXOSC10 KLF6 RUNX1 NFIA ATP5F1A HMGA1 MGST3 EYA2 OLFM1 GSTP1 ST14 GLCCI1 PCLO LUC7L3 SRP19 DNAJB11 GNAL PRRC2B TMEM109 CDKN2D CCDC107 CDC37L1 FXYD3 SMIM14 OPTN LYN ISCU HMGB2 RAB6B RASD1 MBD2 ZFPL1 PTBP3 DUSP8 NECAP2 GFRA1 NDUFS6 ASPH ZNF638 PSMG1 EFNA5 OARD1 UBE2V2 RPS26 EIF3E CLEC2B COMT PATZ1 APBA1 RETREG1 MYB PCBP4 ENDOV RPL23 PCGF2 GPX2 C21orf58 PDE8A CLASP2 ATP2A3 SH3BGRL3 HYDIN LRRIQ1 PSMB9 CLGN PERP FAM169A RPL10 BTG3 GJC3 JMJD1C RBMS3 MTHFD2 ELAVL3 LONP2 MYT1L PHB1 RFK MPC2 GRK6 HRK GNG13 DYNLL2 BEX5 FAM227A GDAP1 RPL4 S100A2 PCDH9 RNF182 NDUFB1 HIP1 MMP14 TMEM213 ADIPOR1 DEAF1 RABEP1 PHAX SOCS3 ZRANB1 SNX3 RGS10 BIRC5 RAPGEF2 CXCL2 PA2G4 RPL5 FEN1 RHOBTB3 MB UBXN6 DNAJC10 IGSF10 VASP EBNA1BP2 ST3GAL5 CORO7 USP48 TMEM80 RPL26 CELF5 RPLP0 TPGS2 ABI2 PAFAH1B2 DUSP5 CLDN10 ETS2 DYNLT1 RPN2 NDRG4 MGP HS6ST1 NXPH3 LRRC42 APP RPL18 NAV2 PKD1 ALDH1A1 RTN3 YIPF4 CLN8 RPL9 HMGB1 RPL10A AIDA EBF3 APBB1 KLHL24 SCRN1 CFAP69 RPL30 PCMTD2 ATXN7L3B EXPH5 SPOCK2 AKAP1 RPS25 RD3 TAGLN3 NAP1L3 DAAM1 TRPM3 NPDC1 GGNBP2 EIF3F CMPK2 CTXN1 UBXN11 CCND1 PIR CTSB PDCD5 DOC2B TMEM230 BBS7 CNPPD1 EFR3B DMAC2L CCNO CKS1B APOE CD44 CCNA1 PLCG2 GET1 APEX1 KCNJ9 RPL21 AKR1B1 CIPC SPEF2 HERPUD1 PJA2 SLIRP FUZ RBM4 HMGB3 NELL2 TOP2A RPS29 CNOT7 GNB5 TUBB2A KIDINS220 GYPC CXCL1 KAT6A TXNDC15 FRA10AC1 CES4A TTC5 TSC22D3 NCAM1 KSR2 UNCX DENND3 GAPDH ECHDC2 RAB13 ATP6V0B FABP5 MTHFD2L USF2 ATXN2 LDHB PLEKHB1 RNF11 LPCAT2 PTBP2 ARL17A GRPEL2 CENPF RPL6 PRKX ATP6V0E2 FAR1 CFL1 TM2D3 TMEM200C KPNA2 HPCA GPR155 IP6K2 SDR16C5 FAM133B PALM HECW1 ADIRF LARP6 RPS17 GTF2F2 TWF1 FAM177A1 RPL13 SMAD9 SSNA1 RRBP1 NMNAT2 BEX1 NHLH2 YWHAE CUTA PNKD SOX4 BTF3 CMTM8 EPRS1 RTP1 FKBP8 SNRNP200 XRCC6 EIF3L BTG2 OSTF1 C22orf39 KIF5A PFDN2 BEX4 CCDC88A RPS3A TRIM66 TENM2 APLP1 YIPF5 CASP3 CERS5 NDFIP1 NCOA1 ATAD2 PPP1R15A UBTF DLX5 H2AC20 TM7SF2 AFDN TARS1 SNX4 TPM2 RHOC KLF5 IRAG2 SRI SH3GLB2 GAMT SULT4A1 HLTF PPP3R1 BPIFA1 DHRS7 IZUMO4 ATF7IP2 ATP6AP2 CMTM4 BPIFB4 ZFAND5 PSME1 RTP2 FNBP1 TMBIM6 TCTA KCNH6 FAM53C OSER1 SHD RBM33 PALM2AKAP2 MCRIP1 STMN1 SGK1 SEC11A KIF9 SCN9A FBXO22 RNF7 FAM111A CIB2 IFT57 COTL1 MNS1 AKR1A1 NUDT11 FBL SEM1 NACAD S100A16 NCS1 POLR2K MACF1 DEK STXBP6 PRDX2 VEGFB PITX1 HMGN2 CACNA2D1 APPL1 SSB ARL3 BASP1 CEP15 TAF9B PPA1 ENC1 TLE3 PCDH7 KCNMB3 PCSK1N ATP6V0A1 PRDX6 FGFBP3 CTNNBL1 KIF22 IQCE NAPA PDAP1 ROGDI DDX17 S100A10 RAB3GAP1 USP33 IMPDH2 EPAS1 DYNC2H1 GRAMD1C UNG ACOT13 FRAT2 CKB SERPINB4 UBE2A IDH2 TUBB NIN ANGPT2 NINJ1 NSMF ATP6V1G1 MAP3K2 SSR4 LONRF2 KLHL31 FSAF1 TEX15 TBL1XR1 ID4 RPS28 MYCBP2 LCOR MAPK8IP1 TSPYL4 ATOX1 WDSUB1 FTH1 RIC8B HRAS MGAT4B PDLIM7 UBQLN2 PEX5L LTF H2AZ1 FASTK PACS2 CALCOCO2 GNB1 U2SURP TBCB CLIP3 CSRP2 DCK HLA-C MRPS21 FAM234A KIF5C FLRT1 ANKRD36B TSHZ2 CACYBP SELENOM LRRC57 PIK3IP1 EFNA3 FZD3 ARRB2 EHBP1 SMIM8 CCDC88C PRNP STATH TMEM263 CLTB PAX6 PCNX4 TMEM14A PCNA IFI27L1 ZNF93 FAM13A SERPINF1 TMEM259 ENO1 KMT2E CRMP1 DPYSL2 INAFM1 SNAPIN LPCAT4 SS18 TUB NEURL1B MRLN RPS15 IDS GNG5 RCAN1 SLC35B1 KIF20B CDC42BPA PALLD CCDC66 RAB3A ARMH4 CRELD2 GCHFR RAB40B CFLAR MT2A CNGB1 RPS15A TMEM106B AVIL NCAPD2 AKR1C2 MAPK10 MORN2 DYNLRB1 RPS12 TXN PRSS23 SURF2 TECR EXOC6B ESRRA HBQ1 SCNN1A SOCS1 TRPS1 CCDC157 ANKLE2 PPP1R16A ISOC2 TMEM134 PMAIP1 LRRC75A ZRANB2 RMND5A ASAH1 DEGS1 RPS27 ABHD2 GDE1 FBXO3 ACTR10 PNMA1 ANKIB1 TXNL4A LYPLAL1 PNN PIGR BNIP3L RACK1 TTC3 PPP3CB NAP1L1 EPHX1 LGALS9 LMAN1 ABCC5 LGALS1 KMT5A BAG5 C6orf62 SPATS2L NUSAP1 EIF5 RNF144A RAN PCCB SIGIRR MRPL23 MANEA PPFIA1 SNX22 HDGFL3 RNASEH2C STMN4 PRKACA DHX30 DDIT4 REEP1 IGSF8 MT1F SLC25A3 CERK LTAP1 BPIFB1 ANXA4 ARL6IP1 CNRIP1 GADD45B EIF4B PTS E2F1 SPAG9 HLA-A GPATCH8 RAC3 ZNF280D INA NOTCH1 N4BP2L2 RPL7A PLEKHA5 GAP43 UVSSA DNAJC19 PLA2G12A HNRNPU BCLAF3 AP1S1 PTPRG RPS2 MYO10 GNB2 MICU3 XKR4 ZDHHC14 LRRC24 DMRT3 AGRN KCNMA1 TACC2 RBMX DPYSL3 GDF15 FBXL2 ANKS1B S100A11 SIX1 C6orf89 CSPP1 EEF1A1 TRMT112 HINT3 GTF2I DDIT3 IRS2 KRT7 CSTPP1 EMP2 ARK2C DHX36 ANKRD37 MTIF3 ANXA2 EFHD1 ROBO2 HNRNPUL1 ERGIC3 ASNS KIF21A BRD3OS FAM131C DNM1L SUMO1 TERF2IP COL9A2 RPL35 MSL3 DLX6 UBTD1 MIEN1 HPGD REV3L LUM CCNDBP1 PAFAH1B3 HNRNPA1L3 CCDC57 GLB1L2 RPS9 LPIN1 KIT CEP170 TMEM98 ATXN10 SNX6 RPL34 MYL12A LNPK NEFL RPS8 TMEM33 KYNU PHF14 TMEM123 RSBN1L SLC25A42 SF3B5 PEA15 ATP6V1E2 TBC1D16 PBLD TTC14 FOSB SHOC2 SPCS2 TMEM67 HNRNPF GHRH TGIF1 RNF141 HNRNPA1 CCNB1 CTSF TMEM219 FGF18 FAM228B MAD2L1 BMP5 GATAD2A RPL23A MT1E FRMD4B EBF4 SRSF8 MIS18BP1 SLC2A4RG CTSC NDUFAF4 TBC1D9 TSPAN3 NOS2 ANO2 CALM3 CD59 SPATA13 CEMIP2 EPB41 RPS4X RAB6A GAA EIF3K KCTD16 NHP2 RPL37 S100Z NBEA AZGP1 TFCP2L1 MAFF RTL8A AURKA EFNB3 PTPRA CHL1 EPB41L2 CALM2 HOMER2 CHD2 TUBA4A TMOD2 SLC39A10 TMEM74B GDI1 RUVBL2 MTA1 ID1 GMNN YPEL3 QDPR CYP4B1 RGS3 LYZ MINDY2 STMN2 NMU PRKAR1A TMPRSS4 ZDHHC1 KLHL28 ANK3 ACVR1B UPF3A KLK12 RPS20 BACE1 NDUFB7 NCBP2 G6PD C8orf82 CCNB2 ORMDL3 OLIG2 DUSP26 SHTN1 PPP1R17 AFF3 CECR2 CASC3 SCGB1A1 NPM1 RTRAF PRR7 VPS36 RPS7 GSE1 YBX1 PBRM1 POLA2 NFKBIZ HSPA1A LHX9 TES RPL29 ALDH2 REV1 PBXIP1 RPS18 RIC3 DHPS FGFR1 CNST KLC1 LTBP3 LDAF1 NDUFAF8 USP8 FOXN3 BTG1 SGPL1 SGTA B4GALT5 DNAAF4 PHKB PRKACB FAM171B SENP6 TUBA1C ERICH1 BANP COPS9 HSD11B1L GALNT1 MGST1 AZI2 NAAA CDC16 LNPEP H4C5 MDK BCL11A RPRD1A KIFBP PHB2 CARNS1 UQCRQ TMPO TMED10 CORO1B GFOD2 OTX2 KLC2 MEX3A MAP1B STAP2 RBP1 NFATC1 TMTC4 ADISSP RBM8A NME1 SPPL2A MAPRE2 C19orf33 TPI1 EGR2 MAPKAP1 PHLDA2 TFDP2 ADH1C MPZL1 CES1 COX5B NIPSNAP3A RNF213 ZBTB44 BAZ2B BDP1 CCT7 PIGU CEBPG CNN2 PFN1 ACTN4 MED10 TMEM170A AHDC1 VAMP2 GADL1 CDKN2C CCT5 TLE1 UBE2T SNRPD2 THOC2 YWHAB PCBD1 IFI27 NT5C WDR48 PNRC2 CHTOP ARSD PLEKHA1 TNIK METTL5 APLP2 BMPR2 PLXNA1 ANKRD12 SYT11 CIB1 GNAI1 CRTC3 NFE2L2 ARHGEF28 TUSC3 SQLE DCX RPS23 TRIO MVB12B C5orf15 EFHC1 NACA RPS4Y1 SLC37A1 TSPAN7 PPFIA2 CDCA7L CD47 KCNJ2 NAPB RPS24 ABHD6 SYT7 SLC25A5 MT3 PTGES2 CLSTN1 LSM3 KDELR2 RHOF FEZF1 ABCA5 HEY1 FOXP1 ARPC5L IFT27 ATRX SSBP4 SCG5 LGR4 BRD2 CAMK2B FYTTD1 POLR2I H2AJ CXCL17 GABBR2 PPP1R1A MTMR6 SCOC SLC44A1 RPL11 HOMER3 TPT1 KIF1A ARPC1A SLC27A2 NSA2 KLK11 DGKI CCDC90B LMO4 RAB3IP PTBP1 ATP8B4 SFT2D2 TIPRL SPDEF CNFN EIF2B4 ARID5A DDT STX7 ALDH3A1 DRAP1 TOM1 YWHAZ CCNI RPS21 DYNC1LI2 ZMYND8 SELENOS RAD54L2 PLP2 RAB1A RPL7 PIP4P2 RUFY2 KIF3C STRAP CNNM4 RNF187 CEBPB RBM47 NOP53 MRPS10 ICA1L CAMKV NDRG3 NRBP2 NEUROG1 ACTG1 PDE6D EGR1 FAM234B PRDX1 SELENOT PPP1R14C RDH10 MEAF6 RBM15B HLA-B CADM1 ANKRD10 ATP11A CCPG1 EID1 IL18 STMN3 KTN1 RFC3 TSPAN31 NUS1 WDR1 POLR2L RAP1GDS1 DMRTA2 C2CD5 TCEAL4 CETN3 GNL3 PXMP2 KIF3B DKK4 MPHOSPH8 HTATSF1 DUSP4 ANKRD29 PCOLCE2 C12orf76 WARS1 KMT5B CYB5R3 CADPS AKT3 DSE CELF3 PM20D2 STK4 PPP2R3A SAE1 LTO1 PODXL2 PFKP HES6 SDCBP RAB18 PHLDA1 H2AZ2 BSPRY RPS6 CCDC184 EIF4G2 FMN2 DSP SPTBN1 NCAPG2 MAPK8 PABPC1 TUBA1B CALB2 TEX10 CCP110 FAM3B ZNF487 PCSK7 ATG4D ATP5MC2 ZNF326 NDUFA13 RPRM RHOB CEP126 RALGDS TMEM97 NHSL3 H2AX RASSF6 DCAF6 PLK4 NR4A2 ACTR1B CADM3 ABRACL SYT1 IER3 ADAM19 MICOS13 ATP5MG NOVA1 PTPRR SLC24A2 OSBPL8 ZNF704 SMCO4 IMPDH1 CENPV ZFP36L1 DNMT3A KRT19 BOD1L1 TLN1 EIF4A2 MAPRE3 PGF CTBP1 ANKRD65 CERT1 PLPP5 RHOV PKM DNAJB1 PIGF LFNG RERE PRMT1 NPTX2 TMEM176B RPL36 UBXN2A IFT81 ACYP1 CLDN1 ACADM CDH1 TMEM165 PTTG1 IWS1 TMEM63B HSD17B12 FRMD4A NEK2 LGALS3 SH3BGR CBX4 BRINP2 TNFSF10 TNPO1 UGT2A1 PRPSAP2 FAM222B ARPP19 ACAP3 SERP1 TMEM151B SYTL1 VBP1 MYDGF COMMD8 BLOC1S2 TOB1 ASAP2 RASAL2 PRMT2IP ANKRD36C MLF1 OSCP1 SERPINB3 GNA12 RPLP2 UXT NEUROD4 PDIA2 RTN1 CHGB WDFY2 TSPAN1 ENO2 GOLGA2 RPL39 MAPKAPK2 NCOA7 EIF3G SMKR1 C6orf132 TPD52 TOP2B RDH5 HCN4 BRD10 STOM ADCY3 XPR1 CRYM PIM3 RPL27A ADGRG1 GABARAPL2 AMPH CD63 SRSF4 MED12L TATDN2 TCF4 SLC12A2 RPSA ABCA3 NCBP3 EIF3M MCF2L2 RPL19 COX7A2 KHDRBS3 ADO GADD45A ARID3A GK5 PGAM1 MYC HID1 NCOR1 TAGLN2 ODC1 PPP2R5B SCFD1 CENPH DYNC2I1 CNN3 TPM1 GNAS CETN2 KRT18 SNAP25 HDLBP AKAP9 NDUFA5 HERC1 GSK3B BLVRB SERINC1 RCN2 MARCKS NFKBIA ARID4A ARL8B PBX3 CATSPER2 KIFAP3 CYSTM1 NDUFA6 APPL2 SNRPE EPCAM H3-3A UBE2C TKT SAT1 SPATA33 SDF2 ADAM28 B2M CRIP2 FAM171A1 YIPF3 TACSTD2 CBX5 AQP5 CSRNP2 SSTR2 ARHGDIG UBE2B IGF1 BAG3 TAMALIN MAGI3 SYNCRIP RPL14 RPL37A SMIM22 DYNLT3 ALDH1L2 ANKFY1 KATNAL1 ANAPC16 NR4A1 C9orf78 ANAPC5 PIN1 LYRM9 CLCN3 CDC50B AKAP13 MAPK8IP2 SMIM10L1 GFY JUP ARFGAP3 CD164 PSAP BAG1 RTN4 RPS27A SERF2 ANXA6 HLA-E SETD7 ATP1A1 GSTO1 RUFY3 FUNDC1 TMPRSS6 UBE2H DECR1 SNCA RABGAP1L TNRC6C CIBAR2 RPL18A ZFTRAF1 GSTM4 HSPA2 SEPHS2 C5orf63 FAIM2 KLF4 DICER1 HECTD4 PTH VAMP8 TMEM50A RFX3 LYPD2 AHI1 SARAF ZBTB7B DCLK1 CALM1 CEP152 NREP SUGT1 CHN1 CPSF3 DSTN WDR17 LIMA1 IGFBP5 PPP2R2B HEBP2 PSMB8 TMEM184B TRIB1 SPATS2 ZWINT HNRNPAB COQ4 TUBB2B MT1G H1-2 ACKR3 ELF3 DNAJB2 PPIH AMER2 LCN2 CYB561 BIN1 STK32A B4GALT1 ATP5IF1 ANXA1 ISCA1 H2BC21 CLASP1 R3HDM2 MOAP1 DLG2 BCL11B WDR54 ARHGAP32 FLVCR1 ATP11B KLHDC2 STX1A SCAI HMGCS1 CACFD1 IMPA2 NWD1 CEND1 TMA7 RPL15 LIMD2 ENSA CLDN9 ASF1A MSI2 CCDC112 SDF2L1 DYNC1I2 LOXL1 CPAMD8 RPL35A SERTAD4 PPP3CA LEPROT TMPRSS3 STX2 BLTP1 SOX12 RIMS3 LEPROTL1 MFSD1 MMS19 EEF1B2 RGMB SCAPER NRSN2 TARS3 ARF1 SLC36A4 MCL1 KIF1B SELENOW GNAI2 ATF3 GNG8 C11orf71 YBX3 S100A6 GLRX5 TAF1B TMEM176A NUP54 EML1 VOPP1 NDUFS2

Column: NIHMS1548185-supplement-Sup_Tables.xlsx-SI_Table_5-Supplementary_Table_5_Differential_expression_analysis_human_mOSNs_versus_iOSNs
Caption: single cells was performed (5,538–11,184 cells per case; Fig. 1; Extended Data Fig. 1; **Supplementary Table 2**)
Genes (1340): ISCU SLC25A6 HLA-C FNDC5 CCDC33 CALM2 FAIM2 APOE RBFOX2 APLP1 SOD1 REEP1 HADHA MZT2B PTMA IVNS1ABP RBM39 TLCD5 AK1 KRT74 SLC32A1 SBK1 CCNL1 ITGB1 MT-ND5 SMARCAL1 PARVB CHN1 ATXN3 TLE1 HMCES AMPD2 DNPH1 TTC8 ZNF738 GDI2 NAV1 CEP78 ANKRD37 CMTM8 TNFRSF21 RPS11 LKAAEAR1 CCDC170 PDRG1 CDS2 CARNS1 C6orf62 TMPRSS6 PGAM1 IMP3 GDF11 DUSP23 LYZ FAM89B SERINC2 TTC3 CHD1L SLC7A5 NUDT11 ANXA11 C9orf72 MFGE8 PFDN4 PHIP ARID1B RTP2 SMARCA1 CIMAP3 RPS4X ABCC5 TGFBR1 HNRNPA0 NEURL1B KCNMA1 SLC52A2 METTL23 CTXN2 CTNND1 BMERB1 TPD52L2 JUND HUS1 KIF9 HIGD1A PDLIM7 C1orf87 STMND1 DPYSL3 DCX EIF3F CSNK1E PFDN6 SERPINB8 SOX11 SPRING1 PSMC5 PAWR PDE7B PABPN1 ATXN7L3B NQO1 ZNF91 MAP1A FZD3 SLC8A2 CCDC112 RMDN3 MAP7D2 SEC11A DPM3 GSTA1 BSG TCEAL3 SLC12A8 HDAC2 NEFL CTBP2 ENDOD1 DCP1A TRRAP KDM5B TMSB10 MRAP2 RNF183 SPIN1 PNN PIGU JAKMIP2 CFAP90 PCM1 DNER NR4A1 FAM171B IFT25 LTAP1 GPRC5C COL9A2 NDFIP1 UVSSA PCLO BTG1 GNG4 CTSF ROBO2 HNRNPAB ZNF487 PAPOLA RALA TLE3 IGF1R CCDC148 KLHL24 PHPT1 GALNT14 AUTS2 SPAG6 NONO EIF4E3 CCDC126 CIAO2B VEZT CTSA TRIM38 BCLAF1 SPAG8 CLPTM1 ZNF608 MIB1 CLDN4 ECHDC2 PTMS RND3 KCNMB4 MSRA BBX PPP2R5E YPEL1 GABARAPL2 MGAT4B C3orf70 LRP10 RAP1GDS1 PNISR MAP3K2 ETFRF1 LRRC1 TMSB4X RGMB SUGP1 ZBTB44 P4HTM LYPLA2 PPIL6 RPAIN SKIL CEP170 PNP PXMP2 MAP6 POGZ ARMH4 OLIG2 CD47 LRRIQ1 SPOCK2 CAND1 MNS1 PON2 PKIG RPL30 ENTPD2 UBE3A RPS15A PCBD1 STOM GAP43 WSB1 FXYD3 ESD RBM8A PBRM1 ZBTB38 TTLL10 PPP1R42 DUSP4 SDHC SOX4 TMEM132A RBM3 TBC1D16 EBF2 CDYL2 DOCK7 BZW2 COX14 RPS12 ABCD2 NSF CAMK2D RACK1 ATP6V0B SYT1 IFI6 TTL DNAI4 MPC2 CLGN TIAM2 ITM2B TSPAN3 COX17 DENND6B PTGES2 KIF19 RASSF6 COMMD6 S100A4 RAB6B TMBIM6 ZNF326 BAZ2B TMEM50A CCDC22 EVL CADPS AFDN GNAI3 ID2 MRPL33 IQCE STMN4 TMEM106C MCRIP1 SPTLC2 EEF1A2 WDR54 KPNB1 DUSP14 TAPBP MORN2 CD9 DNAJB13 MIER1 R3HCC1 CCDC88A JUN PCSK6 MED21 FAM110A FRMD3 PTN ARHGEF28 TMSB15A SPCS1 NCBP3 MRPL40 GNAI2 YWHAQ GAPDH SH3GLB2 PRPH STX1A TOMM7 SLC1A2 GHITM SPAG9 TXNIP PDZD11 RPS3 LGMN EPS8L1 NAP1L3 MIDN MRPL14 RPL32 PRDX1 EEF1A1 CDIP1 ACACA NHLRC3 TSPAN13 TNRC6B SLC17A6 DYDC2 CACFD1 CMTM3 EBF3 RAB37 DYNLT3 PSAP THRAP3 RPS27 FAM81B COX5B FAAP20 KMT2A C22orf15 SLC3A2 CIMAP1B FMN2 TRIB1 MACROH2A2 ADCY3 FAM89A GLUD1 SDF2L1 TMEM9B PTPRG ZNF22 ARL6IP4 GNB2 LSM10 GLCCI1 MT1E CISD3 ATP2B4 PLPPR3 SNAP25 NEIL2 PRDX4 HOATZ GPR137B TSHZ2 TAF1D PEPD RAD54L2 EMX2 GABBR2 DUT UBTD1 EIF4A1 IFI27L1 JOSD2 MZT1 EFHD1 VAMP2 PTPN1 TOGARAM2 CDH19 DPP7 TMEM33 C14orf132 MT-CYB LMO4 KIF22 EMC7 ACSM4 ACTR1B ARF4 ADNP NHLH2 TEKT4 CD164L2 PHF1 CLDND1 MSH3 HNRNPR PCOLCE2 CARHSP1 TAGLN3 TSC22D3 INTS6 ZNF407 UBB EIF4G2 RNF19A TUBB ZNF493 NSG1 RPS21 TCEAL1 RHOBTB3 SNN NUDC CYSTM1 LAMTOR4 OLFM1 ASPH NKTR ZNF292 PWWP2A TMTC4 SPAG16 TMEM80 PLPP5 HMGN2 TSHZ1 ARID4B S100A6 CCP110 COPA BEX4 PABPC1 GSDME SHTN1 MAP1LC3A RPS24 PDE6D COL6A2 RXYLT1 CBX3 LRTOMT SGPL1 TCF4 CEND1 ZBTB35 VSIG10 SNAPIN TEX15 GTF2H5 RPL26 PKM CD55 TET3 AASDHPPT RIPOR2 COMMD8 GON7 TSPAN7 GNAS FAM174A KAT6B PDE1A TCAF1 KMT2E PYCR2 CCDC78 UHMK1 CSNK2A1 STMN1 UMODL1 DTNA DUSP5 GOPC PI3 FGF18 PTPRR CD81 TRIM8 DNMT3A LSM7 MLF1 CYB5R1 NOL4L UQCC3 RPS23 ZCRB1 STK25 ACTG1 CNGB1 RPL7A RNF144A ID3 PCDHB1 TOM1L1 CASP3 TMEM178A FAR1 RPLP0 JAKMIP1 TRA2A SRSF11 PRR13 RICTOR A1BG SDK1 SARAF ARMCX3 DYNLL1 KIRREL2 NHLH1 NFE2L2 MGLL APMAP BCL11B HPRT1 SFXN5 DLX6 ABCA1 PLEKHA1 KAZN CD82 MYCBP SERPINB1 TIMELESS ANGPT2 HS3ST1 SPOCK1 MAPRE3 ARID3A CFAP36 NFATC1 PTGES3 CD44 JAG1 PIGF HSP90AA1 KCNMB2 STX3 SGTA RPL18 LBH CCT5 DCLK1 UBTF MTF2 NXPH3 HMGN3 PIM1 ARFGEF3 RTP1 DDX6 MZT2A CHD2 RBM27 RSPH9 BOD1L1 GLRX GOLGB1 SERPINE2 HBA2 RTF2 B4GALT5 IRGQ GRAMD1C TCERG1 C11orf97 MT-ND2 ARLN PDE1C CCDC90B RPS2 TTC9 RUNX1T1 SVIP UQCRB SHFL PAK3 PANK3 SF3B5 H1-10 COMT SCN2A NFKB2 DOC2B GCLC SLC44A1 C8orf82 TMEM179B NPTX2 TMEM268 SDHD PNMA6A HMGCR RPL34 CASC3 CLN5 RPS6 CTTNBP2NL ZC3H13 EPC1 TMEM190 PIERCE1 PRSS3 SYNE2 MPZL1 ZNF451 JHY NRAS NUDT21 AGAP1 FAM229B KIDINS220 PTP4A3 ARPP19 MT1F MRPS9 PTGR3 HNRNPH3 KLC2 SSR2 AGBL4 DNMBP ZKSCAN1 MLLT11 KCNAB2 RPRM YBX1 ZNF385B CNOT7 AGRN ZBTB20 HTATIP2 DBN1 CETN2 NECAB2 TRIM2 RPS20 BPTF LRRC10B IRF1 EPDR1 CLN8 TECR OGFOD3 FABP5 GPR146 IRF2BP2 NAV2 MT-ND4L PRNP MT3 LGALS3BP SURF2 MAP1B DCAF1 PDE8A ODC1 GOLM1 GNAQ GADD45B RPS5 VAT1 SDCCAG8 SRSF2 SEPHS1 WFDC2 C12orf57 RPL22 RDH5 GAS6 PHF20L1 PDE4A CCT6A FRMD4A TOM1 DRC1 GPX2 RPS27A CALM1 TMEM184B CFAP184 RPS14 CXXC5 TOX3 FTL ZNF704 CCNJL CCDC50 HBQ1 MTMR9 KCNMB3 GSTA4 MARCKSL1 HDGFL3 RO60 LZTS3 MRPS26 ZBBX UCHL1 GPC2 PRRC2B DYNLT2B BAZ1A EEF2 GADL1 ZNF462 PTGR1 SUDS3 SPATA6 RSPH1 PAPPA DBI RTN1 PCDH10 NEK11 CFAP45 RRAGD BASP1 TMEM31 CLDN7 CHLSN CYFIP1 TSPYL1 INA SINHCAF RBMS1 ARHGEF3 ISG15 C21orf58 CPE ELAVL4 CACNB3 RNASEH2B CAMK2N1 PET100 CPSF6 MAP3K19 CHGA REEP5 STMN2 TMEM263 PALM PJA1 RPS13 BCAS4 PCK1 NLRP1 SULT4A1 PSORS1C1 EFHC1 DUSP26 NCAM1 TUBA1B CDKN2D KLF7 C1D NME5 PLEKHO1 TUB PSME1 MT2A PIGX ENO2 OFD1 LUC7L3 MAP2K2 ESYT1 PCNX4 HSPB1 CBLB HRK EFR3A GGH EFCAB10 UBE2R2 AP1M2 TCEAL4 ATP8B4 SELENOF ILF2 RNF128 OSCP1 TAPBPL RTN2 ZNF428 CYP1B1 HSBP1 DNAJA1 STEAP2 SNRPB2 PALM2AKAP2 ANKRD39 TPM4 CNBD2 HIPK2 COQ4 FAM107B PPOX ALDOA RPL18A STOML3 JUP HLA-B GNG13 MEST ZMYND10 DZIP3 FOXJ1 CFAP126 ATP2C2 B4GALNT1 CHST12 SLC25A36 PDAP1 DCDC2 PRR29 TESC CLEC11A SPATA17 MRPS33 FAM204A BUD31 HAGHL EPB41L2 MORN5 FXYD5 RPS9 SCN4B ATP6AP1 GSTP1 NPIPB11 BDP1 MARCKS TOB1 APPL1 NMI MAD2L2 H3-3A LUZP2 INAFM1 ZNF33A HBA1 CLASP1 ATAT1 UBE2I NASP MACROD1 LHX9 MED30 CIBAR2 L1CAM PPA1 APPL2 LZTFL1 SOCS3 STK4 GNAL RBPJ SOCS7 RPL6 ADIPOR1 SKP1 RSPH4A SPCS2 KIRREL3 BMPR2 FBXO2 JPH4 SRGAP3 TEAD1 RPL10 TNIK EBF4 CST3 FADS1 DNM1 NBEA APLP2 PRRT2 PPIA RPL29 CREG1 LRRC45 TMEM74B SMARCB1 H1-0 SLC25A39 IMPDH1 BANP TOLLIP ATP5MC2 DDHD1 PPP1CB FUS IFT57 LIMD2 CEP57 MRPS7 RIIAD1 SCN3B GDE1 MT1X NDUFS4 DLX5 SH3BP4 ACYP1 ENO1 SPMIP6 PEG10 NXNL2 ANXA2 ADAM15 TUBA1A FTH1 SLC12A2 PHACTR2 TRIM66 PRKX MACF1 ARL3 RFX8 SFPQ IGSF8 FUNDC1 DENR TUFM NEK2 CELF1 SCCPDH LRPAP1 KIF1B GSTM3 USP21 LINGO2 RFK LAPTM4A HLA-DRB1 MX1 NRN1L OSBPL1A CCND3 DPYSL5 TUBB2A KDM1A HLA-DRA SPTLC1 KAT6A GIT1 TAOK1 CFAP20 TTC9B ERICH3 SLC38A8 TRIB2 QPCT FUBP1 DCXR INSM1 GTF3C4 SMC6 SEC61B SCAI CIB1 MGP UNCX KCNS3 CD46 GSE1 RALGDS ARHGEF12 KRAS LCN15 FGF12 EGLN3 SLC27A2 BFAR KMT2C KAT14 PSENEN PRRG4 PEBP1 SMIM14 LPCAT2 STAT3 CFAP52 DNAJB14 UNC50 PGM2L1 SMCHD1 PSIP1 SSB DRC2 LRRC8B UCP2 KLHDC9 HBS1L TRARG1 ATP6V1G1 JPT1 HMGCS1 GCNT2 SPEF2 ATP5IF1 SH3GL2 RPLP2 DDRGK1 ADISSP CLXN ARPP21 KCNA5 SEC11C RNF145 ARHGEF2 TYRO3 PLEKHB1 ANKRD11 LRRFIP1 CFAP276 TUSC3 REG1A TAF11 TRIB3 EFNB3 DICER1 ERLEC1 DNAAF1 EBF1 ATF7IP RNF152 RPL37 H2BC21 GAN EPRS1 CXCR4 ADI1 FAM32A LHX2 TPM3 DRC12 RPL37A NAA38 CNBP CTSH TMEM219 MT-ND6 PDIA2 TNRC6C CLTB GPR162 SPEF1 RPS19 HNRNPA3 TOP2B GSN SMC1A CLASP2 HAUS7 NFIX TLE5 C7orf57 DYNC1H1 CEBPG KLF13 DRC10 NEK5 MT-ND4 NDRG3 B2M ARF3 TSNARE1 PRXL2A CCNI RNF6 CECR2 CD59 TRAPPC3 PCSK1N SESTD1 PPP1R14B RIC8B BTG3 ENAH TMC5 ANXA1 SNRPF TMEM125 RDX NREP PLXNA4 CRMP1 AKR7A2 TKTL1 ATRAID PCDH9 MTDH KLF6 ATP6AP2 ARHGDIG RAB30 PBX1 SAXO6 EPB41 SLC25A4 FKBP2 CCNB1IP1 SVBP GPR137 FSTL5 EIF3L CKB SSBP2 ARL2 SCGB2A1 METTL26 TUBB2B IFI27 HOMER3 CHIC2 ROPN1L ZMYM2 TBL1XR1 ANK3 HPCAL1 SH3GLB1 TTC7A HDLBP FXYD7 ANXA5 IDH3A SRPK1 BAG5 TPD52 SLC39A10 PHF14 TMEM59 CHCHD10 DSTN CDC5L ZNF638 ARL6 SMIM35 PRKCI AKAP1 KTN1 ADGRL3 JUNB MGST3 CCSAP MT-ND3 AHDC1 ARL8A CTNNBIP1 TMEM170A ZRANB1 AKAP14 HMGN1 PRMT1 TMBIM4 GCHFR SETD5 NDUFB3 SLC38A1 ARK2C DMTN CARTPT TMCO1 PARK7 RGCC DRC9 MTHFD2 NRG1 ACVR2B CABP1 NIPSNAP1 PPP3R1 TRPM3 PPP1R15A RAD21 ATP6V0E1 DDX24 SLC25A37 UFC1 CNKSR3 FYN ACTB PPP1R1A MEX3B TRIM33 NPM1 THAP4 RNF150 SELENOT ANXA6 AFF3 RPS16 GFY CFAP95 TEX264 REV1 TTLL7 EFNA3 GKAP1 OCIAD2 TAGLN2 MLLT3 RAB3B RBCK1 SLC4A7 FAM13A MAT2A ALKBH2 HACD2 UBR4 PACRG DENND1B TIA1 CHST8 KRT17 LINGO1 IER2 HSD17B11 MFHAS1 ID1 RDH14 MIEN1 MED13 MAP3K13 WASF2 FSCN1 SCP2 TTC1 RUBCN CFL1 ANO2 PPP1R12A DRC8 ZNF207 CSTB IFI27L2 AFAP1L2 CHD7 RERE SET HDGFL2 DDX17 NRXN1 RSF1 PIR EXOC5 BOLA3 GTF2I SPATA18 CXADR RPL4 CLSTN2 SREK1IP1 OAZ2 KCNC4 SPATS2 KHDRBS1 FGD4 HES4 PDE4DIP NINJ1 NDUFA1 POLR2L REV3L GNG8 SMIM22 RPL5 TUBA1C MBNL1 ING4 PTP4A2 GNB1 GSTO1 LY6E IGFBP5 DDT GPM6A VPS36 TULP4 CAPS RPL13A CADM1 TPT1 ID4 NDUFA2 CFAP144 ATOX1 ADHFE1 PRKAR1A TPR LRRC46 PRPF40A EEF1D MAP4K4 CCN1 TPPP3 SFRP4 KIF5C FNBP1L GNG2 SPINT2 GET1 MT-CO2 STMN3 CRABP1 ATP5MG EYA2 PPP1R14C PTPRF RPS8 SMARCC1 SLC75A1 ATRX SSU72 CFAP69 MFSD1 NDUFB6 DSP TSN TNNT1 APH1A DAAM1 TAX1BP1 TDG MEX3A JMJD1C MTIF3 THAP11 TUBB4B CCDC146 COTL1 KIAA1549 BEND5 COX8A HLA-DRB5
